Paper: PMC2724495
Gene lists read by software from the paper's tables and supplementary files (Rummagene). Names were converted to human gene symbols, whatever the organism studied; row order is not kept.

Column: 1479-5876-7-55.nxml--Gene_Name; 1479-5876-7-55.nxml--Unnamed_1
Caption: correspondence of gene expression patterns across the platforms when compared for each gene (Table **2**)  Comparison of mean signal intensity (SI) values for the 93 gene probes between NOSE and TOV samplesGene ProbeRGS4SERPINE1PDPNALDH1A3IL8PTGISHEG1TMEM158CDKN1ACCL2LXNSPARCIL1BBDKRB1SLC16A3FSTL1THBS2IGFBP4PTRFGBE1PLOD2VAT1COL1A1CCND2SELTC1QTNF1VGLL3PGAM1TP53MSNPSMD3WSB1MRC2MYH10NSFP4HBSERPIND1RAB5CPFN2TRAF4LSM12PLP2PAFAH1B1TIMM22AMOTL2ATP1B3DAPK1TFRCATG3RNF7IL18CRKLXISTPI4KAMSH6LZTR1MLH1MYCPCOLCE2CCND3KRASSEPT9RB1BRCA2SNX4BTN3A2TFF1NUP85JUNDOSBPL11BRCA1SR140BRAFZNF74TOMM70ARPL24HSPD1MSH2MYNNERBB2ICAM2CEP70TMEM97CD300ASTAT1EVI1APOECPRGS1SPON1CD24IGKCIGHG1
Genes (90): ALDH1A3 AMOTL2 APOE ATG3 ATP1B3 BDKRB1 BRAF BRCA1 BRCA2 BTN3A2 C1QTNF1 CAVIN1 CCL2 CCND2 CCND3 CD24 CD300A CDKN1A CEP70 COL1A1 CP CRKL CXCL8 DAPK1 ERBB2 FSTL1 GBE1 HEG1 HSPD1 ICAM2 IGFBP4 IL18 IL1B JUND KRAS LSM12 LXN LZTR1 MECOM MLH1 MRC2 MSH2 MSH6 MSN MYC MYH10 MYNN NSF NUP85 OSBPL11 P4HB PAFAH1B1 PCOLCE2 PDPN PFN2 PGAM1 PI4KA PLOD2 PLP2 PSMD3 PTGIS RAB5C RB1 RGS1 RGS4 RNF7 RPL24 SELENOT SEPTIN9 SERPIND1 SERPINE1 SLC16A3 SNX4 SPARC SPON1 STAT1 TFF1 TFRC THBS2 TIMM22 TMEM158 TMEM97 TOMM70 TP53 TRAF4 U2SURP VAT1 VGLL3 WSB1 ZNF74
